Paper: PMC6478837
Gene lists read by software from the paper's tables and supplementary files (Rummagene). Names were converted to human gene symbols, whatever the organism studied; row order is not kept.

Column: 41467_2019_9861_MOESM7_ESM.xlsx-Supplementary_data_4-Unnamed_4
Caption: Meta-analysis of 350,50**4**  Supplementary Data 4
Genes (461): SLC2A4RG ATXN2 RCN2 NT5C1B SLC15A2 CEP89 BORCS7 HOXD10 PARD3 ZNF607 TPRKB RASIP1 CDC42EP2 STC1 APH1A DDB2 ACSM1 DDI2 ASTN2 NEUROD2 TRIM46 PFKM MYPN EXOG MTCH2 SMAD3 SLC39A13 CDK12 NRBP1 PGM5 CHAC1 RPS27L ZGPAT MUC4 MAPKAPK5 CIART CCDC121 NUSAP1 ETFA PLA2G6 ZNF420 TNP1 MED1 RGS14 ZNF875 EPB41L3 PSPH HNRNPH3 SPI1 MRTFA PDILT TMEM266 POLA2 RSBN1L JUND IZUMO1 ORC4 PPARGC1A SALL1 GOLPH3L SYPL2 MAP3K11 CELSR2 CSPG4 IMP3 HMGCLL1 THADA PHTF2 HOXD3 SLC9B2 SLC28A2 BRAP AGBL2 PSEN2 UMOD WDR37 SQOR LACTB SPATA31H1 XYLB RPRD2 ZNF570 SLC22A2 SLC47A1 AFG2B SLC30A5 GPN1 ACP2 EEF1AKMT2 CELF1 F12 KIAA1614 PGAP3 TSPAN9 NDUFAF1 STAC2 ABRAXAS2 IGF1R AGMAT NUTF2 RERG ADARB2 SLC7A9 TRIM54 LRP2 PBLD NEIL1 TNPO3 CENPT PIK3R1 CACNA1S SLC30A4 ARFRP1 DCDC2 KCNMA1 PTPN9 ZNF527 PPM1J CA14 AHRR RAI14 A1CF TARS2 GTPBP4 ISL2 PABIR1 ZFHX3 NFATC3 ALMS1 NRIP1 DPM3 SUCLA2 ZNF436 NFATC1 WDR72 SLC50A1 ATXN7L2 MYH7B PLEKHM2 DUSP11 DPEP2 SIPA1L3 TRAFD1 IQCH SENP1 TCEA3 ZNF569 MAMSTR PPP1R1B SMPD3 SPTBN1 MTMR9 ZBTB46 LARP4B NEMP2 TFEB ETV5 PTPN12 FNBP4 FAAP24 DGKG SETDB1 TPCN2 SLC25A45 TRIM32 MCL1 ERI1 SHH SLC7A6OS SUPT7L WWP2 FAM47E THBS3 MANBA THUMPD1 IFT172 TPPP GATA4 NFAT5 SIN3A TRPC4AP FBXL20 NUDT19 ZNF318 GNAS GCKR TCAP PRPF3 CA12 CTRL MFSD6 RUFY2 NQO1 EXOC6 ORMDL3 SIPA1 TMEM51 MRPL33 INHBC LHPP GATM FBXL17 HOXD1 WBP1L RBKS GSDMB CHP1 SLC22A7 ILDR1 CCDC184 SLC9B1 IDI1 ZNF585B PAX8 BABAM2 ECM1 PTPN3 MYOC HOXD8 ENSA HOXD9 SHF IQCN MYBPC3 ARG1 RAPSN SOS2 EFNA1 LCAT SORT1 PTPN11 KNG1 KAT5 AMIGO1 SLC7A6 MED4 NRG4 CCDC77 GOLGB1 DNER UBE2R2 STMN3 BCAS1 TSNAXIP1 PLA2G15 ERP29 CDK10 C9 IDI2 MINDY1 VEGFA CTSK CIMIP6 RAB8B SLC9A3 H1-7 TRIP12 ARL15 DUS2 DDX1 DPEP3 STAMBP NIPSNAP2 FUT2 ZNF573 PROCR ABCC10 CCDC158 AP5B1 DAB2 EHBP1L1 L2HGDH MAN2C1 ALDH2 KIF21B ITPKA TMEM116 R3HDM2 SLC6A13 WDR87 MED24 TMEM252 BCAS3 EXD1 CNNM2 AS3MT COMMD4 NUDT15 MIEN1 ANP32E HOXD4 NUP160 BLOC1S6 ZPBP2 ESRP2 CASP9 TP53INP2 NDUFS3 DYNLRB1 SCAPER PSMB10 MFHAS1 CGNL1 CYB561D1 PSMA5 VPS45 DCDC1 TNRC6B ZNF713 MAF CRIP3 MECOM MUC20 CIMAP1C UBE2Q2 HORMAD1 RGS12 PPM1B PRMT7 PSMD3 CYP17A1 GLI2 NFE2L2 ATP1B3 BAIAP2L2 SPATA33 CHMP1A PIP5K1B C1orf54 EAF2 FAM167A PPP1R3B KRTCAP2 APH1B PPM1G TRIB1 NUP54 INO80 COQ8A GRK6 TMEM60 RNF152 CELA2B EDEM2 FGF5 SLC12A4 ERBB2 TFDP2 NT5C2 ITCH NSD1 SCARB2 C1QTNF4 NDRG1 NAT8 ITSN1 KCNQ1 SDCCAG8 HNRNPR QSOX2 UBAP2 NCOA6 CYP24A1 IRX1 MADD ZNF571 FNDC4 ZFP30 ZNF512 ARNT HECTD4 NAA25 PRRC2C ZNF641 ACAD10 SNUPN SENP2 ACSS2 ZNF513 ZNF793 DNAJC16 MRS2 MAP1LC3A COL2A1 CPS1 ASB8 GSS DNA2 PNMT PCNX3 KDM5A CERS2 FBXO36 ABO TBX2 IKZF3 CSF3 OVOL1 RNASEH2C SHROOM3 OIP5 RTF1 ZNF540 SLC34A1 KCNK7 DIP2C SLC22A1 NR1H3 DPF2 TTBK1 TIGD3 AAGAB PTPMT1 CDC14A MBD5 ADAMTSL4 SNX17 EDC4 CLDN14 PSMC3 PSKH1 CTSS IGF2 PRKAG2 GRB10 KBTBD4 FAM53B LHX3 ZNF585A DCAF12 CASZ1 KRTCAP3 PIGU SNX33 SH2B3 VAMP4 MAFF SMAD7 EXOC3 UBE2D3 THAP11 ADSL ZNF383 FBXO22 BLK ZFAND2A MUC1 ANXA9 DGKH ACVR2A ACVR2B IQCB1 GRB7 SGSM3 ERBB4 DDX28 NRG1 GGT7 EYA4 RELA CISD2

Column: 41467_2019_9861_MOESM7_ESM.xlsx-Supplementary_data_4-Unnamed_5
Caption: Meta-analysis of 350,50**4**  Supplementary Data 4
Genes (467): ZNF383 GRK6 AGBL2 BRAP KNG1 MAP1LC3A HMGCLL1 DDB2 KCNK7 CRIP3 ACSS2 SOS2 DUS2 CASZ1 CERS2 IQCH GATM CHAC1 AFG2B SLC22A2 MAP3K11 NR1H3 ARL15 HOXD9 SHF ABRAXAS2 SHROOM3 ARG1 RBKS ACAD10 TRIM46 PSPH RNF152 MRS2 DCAF12 VPS45 EXD1 CLDN14 SLC25A45 RTF1 ASB8 MYO19 MED24 SHH RUFY2 TNP1 PLA2G15 ZNF571 DGKH CTRL ETV5 MCL1 SLC7A6 PIK3R1 CYB561D1 PLA2G6 RAI14 KIF21B PSMB10 PSMD3 KRTCAP2 ADSL CSPG4 MECOM SQOR GLI2 EXOG CA12 KIAA1614 NFATC1 NSD1 ISL2 SLC22A1 TRIP12 BLOC1S6 MANBA GOLPH3L IGF1R SYPL2 MADD WDR37 SLC15A2 HOXD3 LHPP ZNF585B CA14 ZNF570 ALDH2 SNUPN TPCN2 HORMAD1 UBAP2 ENSA BABAM2 ITSN1 NUP160 DYNLRB1 CELA2B DNA2 ZNF641 TNRC6B TTBK1 PGM5 MBD5 PPM1J TRIM54 CIART TMEM116 NFAT5 SLC30A4 EEF1AKMT2 ATXN2 ZFHX3 MUC20 C1QTNF4 NEIL1 FNDC4 EYA4 MFHAS1 SLC22A7 ZFP30 DNER PABIR1 ERBB4 COQ8A CCDC77 MUC1 UMOD DIP2C RERG NAA25 GRB10 FAM47E IGF2 RASIP1 SLC50A1 NUTF2 HOXD8 ADAMTSL4 UBE2D3 DPEP3 MYPN STC1 DPEP2 PRPF3 DNAJC16 A1CF MRPS21 PRMT7 EPB41L3 DGKG NUDT15 FBXO22 GSS DHRS11 TRPC4AP NFE2L2 ZBTB46 MRM1 TARS2 LARP4B THBS3 ANXA9 ZNF436 ABCC10 HNRNPR DPM3 NCOA6 WWP2 JUND ZFAND2A THAP11 ERP29 LACTB IQCN NRIP1 FAAP24 CNNM2 LCAT CDK10 TSPAN9 TCAP NEMP2 PSKH1 ESRP2 EXOC6 NQO1 RNASEH2C STAC2 PRRC2C TRAFD1 ERI1 GTPBP4 INO80 BAIAP2L2 C1orf54 TSNAXIP1 SNX33 R3HDM2 F12 PAX8 APH1A CIMAP1C PSEN2 NRBP1 KAT5 XYLB CELF1 TP53INP2 BCAS1 ERBB2 PIGU FNBP4 CIMIP6 SPTBN1 APH1B CASP9 PSMA5 DPF2 ZNF318 RPRD2 PPP1R3B ZNF585A SLC39A13 RELA SLC12A4 PPARGC1A CDC42EP2 GSDMB ARFRP1 NT5C1B SUPT7L IFT172 GGNBP2 ADARB2 BCAS3 TCEA3 WDR87 QSOX2 CGNL1 MYBPC3 PLEKHM2 SLC9B1 MIEN1 PTPN12 RPS27L ZNF793 NFATC3 IQCB1 LRP2 CCDC184 EAF2 ORMDL3 COMMD4 MINDY1 ZNF513 SPATA31H1 CEP89 STAMBP GCKR AGMAT WDR72 TNPO3 SPI1 HOXD10 FAM167A SIPA1 PIGW IDI1 ATP1B3 ZNF607 SLC7A6OS NEUROD2 SETDB1 PROCR SENP1 DDX28 PSMC3 AAGAB DCDC2 SLC9A3 POLA2 PTPMT1 NAT8 MAN2C1 THADA CISD2 C9 CYP24A1 HNRNPH3 SLC30A5 IZUMO1 PTPN9 GOLGB1 ECM1 MAFF NRG4 ITPKA HOXD4 ZGPAT KRTCAP3 MED1 SLC47A1 SNX17 VAMP4 RSBN1L FBXO36 NUP54 STMN3 PIP5K1B SENP2 PRKAG2 ILDR1 SH2B3 FUT2 RAPSN RGS12 ZNF713 TPPP SALL1 NIPSNAP2 CCDC121 ZNF540 SUCLA2 KDM5A ARNT SMAD7 GNAS DDX1 TMEM266 IRX1 OIP5 GGT7 ORC4 AMIGO1 MRTFA THUMPD1 CELSR2 L2HGDH SIPA1L3 PBLD SDCCAG8 SORT1 PPM1B NT5C2 KCNQ1 PFKM H1-7 SMPD3 MYH7B NDRG1 CDK12 DACH1 LHX3 EDEM2 CTSS DAB2 TBX2 DCDC1 MTMR9 KBTBD4 NRG1 SLC28A2 SIN3A MAMSTR RGS14 IMP3 UBE2Q2 PTPN11 ZNF512 EHBP1L1 INHBC PHTF2 MFSD6 ZPBP2 GPN1 TRIB1 EFNA1 UBE2R2 PPP1R1B AHRR CYP17A1 ACP2 CACNA1S FAM53B TMEM252 CHMP1A SGSM3 MED4 OVOL1 ZNF569 FBXL17 MUC4 KCNMA1 SPATA33 EXOC3 ETFA TMEM60 NUSAP1 TIGD3 ATXN7L2 PARD3 DDI2 PCNX3 RCN2 ANP32E GRB7 ITCH ZNF420 HOXD1 WBP1L ASTN2 SMAD3 AS3MT CCDC158 HECTD4 ZNF875 SCAPER PNMT MTCH2 ACVR2A PPM1G ACSM1 SLC34A1 SLC6A13 ABO NUDT19 MRPL33 SLC2A4RG COL2A1 TRIM32 IKZF3 CDC14A ZNF573 MYOC TFEB TFDP2 SCARB2 BLK PTPN3 GATA4 CPS1 FBXL20 CSF3 SLC7A9 EDC4 MAF ZNHIT3 PDILT SLC9B2 TMEM51 FGF5 CTSK VEGFA ACVR2B NDUFS3 PGAP3 IDI2 DUSP11 TPRKB RAB8B CENPT ZNF527 NDUFAF1 MAPKAPK5 ALMS1 BORCS7

Column: 41467_2019_9861_MOESM5_ESM.xlsx-Supplementary_data_2-Unnamed_7
Caption: Meta-analysis of 350,504 individuals (**2**)  Supplementary Data 2
Genes (78): THADA PARD3 MECOM IRX1 PRKAG2 R3HDM2 EEF1AKMT2 MAF FBXL17 SYPL2 SMAD7 NRIP1 PABIR1 CASZ1 FGF5 NFATC3 CERS2 SLC28A2 CDKL5 ZNF641 WDR72 DUSP9 KNG1 CGNL1 SLC39A13 DAB2 ABO MYPN PAX8 PTPN3 RNF152 TNRC6B CPS1 GCKR SLC47A1 CDC14A RAI14 TFDP2 GRB10 ARG1 TFEB PRRC2C SLC6A13 KCNMA1 DDX1 HLA-C PPM1J RNF128 ARL15 QSOX2 LACTB COQ8A MFSD6 DGKH TSPAN9 SLC15A2 EYA4 RERG TRIB1 UNCX PPP1R1B IGF1R EPB41L3 GFRAL PPARGC1A AHRR NFATC1 KIAA1614 MAFF SIPA1L3 TBX2 TRIP12 SENP2 CIMIP6 NDRG1 ZFHX3 CLDN14 CHP1

Column: 41467_2019_9861_MOESM5_ESM.xlsx-Supplementary_data_2-Unnamed_13
Caption: Meta-analysis of 350,504 individuals (**2**)  Supplementary Data 2
Genes (28): PIK3R2 EFEMP2 FANCA HOXD13 INPP5E PTPRO DCDC2 SMAD3 RPS10 SUCLA2 TRIM32 UMOD CD81 IQCB1 HPRT1 CISD2 CCNQ KCTD1 ANOS1 CYP24A1 B9D1 PEX14 DNA2 CACNA1S ADAMTS13 SDCCAG8 SLC7A9 SHH

Column: 41467_2019_9861_MOESM8_ESM.xlsx-Supplementary_data_5-Unnamed_12; 41467_2019_9861_MOESM4_ESM.xlsx-Supplementary_data_1-Unnamed_12
Caption: which a subset of the index variants was also significant (p-value < 1.48 × 10−**5**)  Supplementary Data 5
Genes (94): TBX2 SLC6A13 NDRG1 GFRAL TRIB1 DUSP9 PRKAG2 GRB10 EPB41L3 MECOM CASZ1 MFSD6 EEF1AKMT2 PAX8 SLC34A1 IGF1R LRP2 EYA4 MAFF SHH KCNMA1 PPP1R1B TRIP12 CDC14A CLDN14 RAI14 KCTD1 MYPN CGNL1 RERG IRX1 QSOX2 SMAD3 HLA-C PPM1J ARG1 FGF5 NFATC3 SLC15A2 CDKL5 ABO CHP1 SLC39A13 SLC28A2 PRRC2C TFEB RNF152 TNRC6B DCDC2 ARL15 CERS2 ZNF641 SMAD7 TRIM32 LACTB NFATC1 SLC7A9 SENP2 CPS1 DGKH CIMIP6 DAB2 AHRR PABIR1 DDX1 KIAA1614 DACH1 WDR72 UMOD RNF128 GCKR COQ8A CACNA1S TSPAN9 R3HDM2 CYP24A1 KNG1 TFDP2 PTPN3 PPARGC1A FBXL17 NRIP1 UNCX ANOS1 SIPA1L3 PARD3 THADA HPRT1 SYPL2 ZFHX3 RPS10 SALL1 MAF SLC47A1

Column: 41467_2019_9861_MOESM6_ESM.xlsx-Supplementary_data_3-Unnamed_3
Caption: tissue types and 147 index variants for a given gene in human kidney cortex22, glomerulus2**3**  Supplementary Data 3
Genes (451): TPPP SLC28A2 ASAH2B SLC39A13 SMAD3 PLG CTSK PGAP3 YY1AP1 SPATA33 MYBPHL FANCA MPV17L2 CISD2 FAM53B ZNF607 TMEM252 ACSM5 RIT1 CCL4L1 NUP54 NRBP1 THBS1 SNUPN ZNF436 HNRNPA3 GGT7 PSMB3 TDRD12 DUOX2 LINGO4 PSMA5 ECM1 TSPAN33 HCN3 MUC1 STEEP1 UQCC1 QSOX2 PROCR SNX17 NAA25 NDUFAF1 FAM47E-STBD1 MYPN BORCS7 MED4 ASIP ZFYVE19 FIBP PTPN12 MICB SLC22A1 RNASEH2C DCAF12 NUDT19 PRELID1 FAAP24 SLC15A2 DUS2 NUDT15 DCDC2 TSC1 ZNF318 VARS2 PLEKHM2 SKOR1 FBXL17 STAC2 APH1B CASP9 DNA2 RAI14 AMIGO1 AS3MT NUPR2 TPM1 NAT8 LRP4 CTSW SLC25A43 CTSS CDC42SE1 EAF2 CCDC158 HLA-B TJAP1 SLC50A1 FTL PCNX3 AGMAT LYLDT1 CELF1 ARHGAP1 DUOX1 GCKR RSBN1L ART3 CERS2 RGS14 CENPE DDB2 FMO4 SEMA6C HOXD8 FBXO36 MRS2 TFEB MRPS21 ACSM2B ASTN2 NEMP2 TMEM51 COQ8A NOB1 SLC7A9 MAP3K11 GPN1 FDPS MMP24 ACVR2A MAMSTR NTN5 BNIPL PLA2G15 LYSMD1 ZFP90 GOLGB1 TCF21 TCF25 SCARB2 BDH2 UBE2Q2 DOK7 MED23 ABO FAM47E WDR37 POLA2 CHCHD2 HCLS1 F12 TRPC4AP HORMAD1 GPR88 ZNF713 EXOG FBXO22 THBS3 NRG4 MAFF DPEP1 STMN3 NCOA6 GK5 TCEA3 FIGNL1 DNAJC16 ADARB2 FNDC4 PLA2G6 MYOC LRRC34 NFATC3 DBNDD1 FGFR4 DNLZ SURF1 SLC22A7 GSS C15orf61 ANXA9 VPS9D1 BANF1 MANBA ZNHIT3 ATRAID MYO19 CCDC32 TDP2 ERBB2 EFEMP2 SSR4 SLC16A8 MAP1LC3A TULP3 CDC14A GDF5 NAAA SPATA2L AGXT2 RPS27L SENP2 NDUFS4 SF3B2 SFXN2 BMP3 RAB24 SUMF2 ISL2 ATOH7 HLA-C RPRD2 TSPAN9 SLC30A3 APOD CCNQ MUC4 PPM1G GSTM3 BLTP3A FNBP4 SLC9A3 SDCCAG8 IZUMO1 PKLR SLC68A1 ZFHX3 SORT1 GLIPR1L2 PSMC3 SLC7A6 PRRC2C PIGU RTF1 ACSM3 PNMT AFG2B PDCD11 EPN2 NUDT2 PDE4C IFT172 SYPL2 NRIP1 ORMDL3 SGSM3 KHK SLC47A1 PABIR1 PDILT PDCD5 MSTO1 TRIP12 UIMC1 CGREF1 IGF2R ZNF793 GPATCH1 MAP2K5 PSRC1 EEF1AKMT2 IGF1R TARS2 ZNG1B SACK1C ORC4 DRC4 DNAJB7 WDR72 ADAMTSL4 LUZP1 FMO1 OVOL1 CCHCR1 CDKL5 ANKRD27 SCAPER DPEP3 SLC22A3 SPINT2 TNRC6B CLEC18C VAMP4 SLC25A5 BAIAP2L2 ARHGEF25 LTBP3 IDI2 DDX1 SIPA1 CHMP1A KDM5A EFNA1 KRTCAP3 DUOXA1 PARD3 GSAP HIBCH EIF6 MBD5 ACSS2 SLC25A16 C1QTNF4 SLC4A1AP MPPED2 CLEC18A CDK10 HGFAC RASIP1 UNC13C KNG1 MYH7B LACTB VCAM1 SLC5A6 ZNF875 PPP1R1B NIPSNAP2 CEP170 XPNPEP3 SLC25A34 KCNK7 AGER MYBPC3 GSDMB MMP24OS ITCH STARD3 TPRKB PIP5K1B MTCH2 MYOF MADD MRM1 ALMS1 GGNBP2 MRPL21 MRTFA GSDMA EDEM2 ERI1 IQCB1 TSFM MICA ZNF585B PDLIM7 PIGW SLC22A2 IQCH SMPD3 RNF112 ALDH2 THUMPD1 IQCN LRPAP1 PPM1J SLC34A1 MXD3 ZNF641 LHPP PPP1R3B TMEM9 TMED6 GSTM4 SPIRE2 GOLPH3L NUSAP1 TMEM116 NFATC1 H1-7 SLC6A13 VWA8 DOP1B LIME1 H4C16 DHRS11 WDR87 PAX8 CHP1 KNSTRN TBX2 PSD4 ST3GAL1 KLC2 ARG1 OIP5 FGF5 PSEN2 CCT6A GAL CEP72 PRAG1 CCDC184 ACSM2A TPCN2 RHPN2 TMEM60 ARNT SNX32 ENPP3 TJP2 NFAT5 SORD CCDC77 MCL1 AKAP11 PTPN3 INPP1 FUT2 TMEM266 MRPL18 MAN2C1 GABPB2 LACTBL1 RPS10 CST6 PPDPF PIGN RUFY2 ZNF571 CAD CEP89 EXOC3 PACS1 CXCL11 LRRC36 MUC20 ACSM1 TMEM184B PACSIN3 MAPKAPK5 EIF1AD FMO2 CELSR2 CIMIP6 COXFA4L3 XYLB MFSD6 TFDP2 EEF1AKMT3 KIAA1614 PSORS1C1 ASAH2 ATXN7L2 ACVR2B KCNMA1 ATP5PO SCML2 UBE2D3 FBXL20 AP5B1 PBLD GATM NUCB1 ZFAND2A WBP1L SHF ENTREP3 PRMT7 GBA1

Column: 41467_2019_9861_MOESM10_ESM.xlsx-Supplementary_data_7-Unnamed_6
Caption: within the kidneys, we examined which eGFR index variants were significant eQTLs (p-value < 6.**7**)  Supplementary Data 7
Genes (209): WDR72 MBD5 EXOC3 SLC9A3 EXOG PGAP3 SLC68A1 DNA2 ORC4 ATXN7L2 PAX8 ERI1 BLTP3A SORT1 ZNF793 COXFA4L3 DCDC2 PRRC2C APOD GBA1 SNX17 PSD4 TCEA3 SLC6A13 GOLPH3L CDC14A H1-7 CERS2 HOXD8 MUC4 MAFF CCT6A FBXO36 RIT1 PPM1J KCNMA1 SMPD3 PIP5K1B SENP2 NFATC1 PLA2G6 KIAA1614 FNBP4 MANBA EXOC6 SLC25A5 FGFR4 DPEP1 DDX1 CIMIP6 ARG1 HLA-C CASP9 ITCH ALMS1 PIGU ZFHX3 RPS10 FBXL17 SLC7A9 RGS14 ZNF607 SIPA1 NFAT5 PBLD MUC20 GCKR RTF1 ZNF875 KRTCAP3 PLA2G15 PDCD5 NDUFAF1 RAI14 LYLDT1 NTN5 ABO PDILT TMEM60 FDPS CDKL5 EAF2 MYH7B PABIR1 XYLB GGNBP2 SACK1C MYPN PTPN3 NOB1 C1QTNF4 NAT8 CLEC18A AFG2B NUDT19 BAIAP2L2 IGF1R NUDT15 CISD2 CCDC184 TPRKB LHPP SYPL2 CEP170 MRPS6 CELF1 HIBCH EEF1AKMT2 MAP1LC3A MAN2C1 SLC7A6 CENPE TMEM9 ZNF641 SLC28A2 FAM47E-STBD1 NRIP1 ANXA9 MYBPHL COQ8A MAMSTR PSEN2 LACTB GGT7 CLEC18C ACSS2 PSMC3 TPCN2 CCDC158 APH1B EIF1AD MRTFA OVOL1 RASIP1 DNAJC16 ASAH2 HCN3 IDI2 FBXL20 MUC1 TRPC4AP NUSAP1 ACVR2A TSPAN9 IQCN PCNX3 IQCB1 TMEM184B STMN3 AGMAT NEMP2 ATP5PO SLC15A2 PSMA5 AMIGO1 KNG1 QSOX2 ZNF571 RSBN1L MTCH2 BDH2 FAM47E DHRS11 MAP3K11 SDCCAG8 PRMT7 UBE2D3 NDUFS3 CHP1 ASAH2B TFDP2 FUT2 CTSK ARHGEF25 MFSD6 NRBP1 SLC47A1 TRIM46 NIPSNAP2 PRAG1 ZNHIT3 MYO19 LIME1 MRM1 CCDC77 NFATC3 ZNF436 SLC25A43 ENTREP3 PNMT STEEP1 CLDN14 HORMAD1 PSRC1 FNDC4 FGF5 TSPAN33 CTSS STARD3 SLC22A3 ARHGAP1 GATM PPP1R1B UBE2Q2 SHF IZUMO1 HGFAC ZNF585B THBS3
